Paper: PMC3123651
Gene lists read by software from the paper's tables and supplementary files (Rummagene). Names were converted to human gene symbols, whatever the organism studied; row order is not kept.

Column: 1476-4598-10-54-S4.XLS-Suppl_Table_3_snps_txt-gene
Caption: that were used in the analysis is available in electronic form as Additional Tables S1-S**4**  Additional File 4Table S3 - SNPs. Table columns: HUGO gene name, sequence position, wild type amino acid and mutant amino acid of the natural variants used in the analysis, reference SNP ID  Click here for file
Genes (23): AKT1 BRAF CDH1 CDKN2A EGFR FBXW7 GNAS KIT KRAS MET MLH1 MSH2 NRAS PIK3CA PTEN PTPN11 RB1 RET SMAD4 STK11 TP53 VHL WT1

Column: 1476-4598-10-54-S3.XLS-mutations_txt-gene; 1476-4598-10-54.nxml--Gene_name; 1476-4598-10-54-S2.XLS-genes_txt-name
Caption: the analysis is available in electronic form as Additional Tables S1-S4 (Additional Files 2, **3**)  Additional File 3Table S2 - Mutations. Table columns: HUGO gene name, sequence position, wild type amino acid and mutant amino acid of the cancer-associated mutations used in the analysis, COSMIC ID, mutational information at the level of DNA  Click here for file
Genes (24): AKT1 BRAF CDH1 CDKN2A EGFR FBXW7 GNAS HRAS KIT KRAS MET MLH1 MSH2 NRAS PIK3CA PTEN PTPN11 RB1 RET SMAD4 STK11 TP53 VHL WT1

Column: 1476-4598-10-54-S5.XLS-annotations_txt-gene
Caption: is available in electronic form as Additional Tables S1-S4 (Additional Files 2, 3, 4, **5**)  Additional File 5Table S4 - Annotations. Table columns: HUGO gene name, sequence position, type of functional site, source database  Click here for file
Genes (23): AKT1 BRAF CDH1 EGFR FBXW7 GNAS HRAS KIT KRAS MET MLH1 MSH2 NRAS PIK3CA PTEN PTPN11 RB1 RET SMAD4 STK11 TP53 VHL WT1
